Paper: PMC10559510
Gene lists read by software from the paper's tables and supplementary files (Rummagene). Names were converted to human gene symbols, whatever the organism studied; row order is not kept.

Column: 12903_2023_Article_3421.nxml--Cell_Type
Caption: and immune markers of different types of immune infiltrating cells (as shown in Table **4**)  Correlation between CERCAM and different types of immune cell subpopulation marker genesIL17ACCR10FOXP3CD25(IL2RA)CD68INOS(NOS2)IRF5CD163VSIG4CD206(MRC1)CCL2CD80CD86CD14CD16(Fcgr3B)CD115(CSF1R)NeutrophilCD15(FUT4)CD1CCD11C(ITGAX)
Genes (15): CD8B, CD7, IRF4, STAT4, STAT6, KIR3DL1, CD38, IL21R, CCR3, IL12RB2, STAT5A, NELFCD, STAT1, ICOS, CXCR5

Column: 12903_2023_Article_3421.nxml--None_1
Genes (12): IRF5, CD80, IL17A, CD86, CCL2, CD163, CD68, FOXP3, CCR10, VSIG4, CD1C, CD14

Column: 12903_2023_3421_MOESM1_ESM.docx-2-Gene
Caption: [34]. The full name of the TCGA tumor abbreviation is given in Additional file **1**  Additional file 1: Table.S1. The full names of tumor abbreviation from TCGA. Table.S2. si-CERCAM sequence. Table.S3. qRT-PCR PRIME Sequence. Table.S4. Details on TOP30 GSEA for HNSCC patients in the CERCAM high expression group
Genes (6): MRC1, CD68, GAPDH, CD163, CERCAM, VSIG4
